Paper: PMC11682952
Source: Rummagene, which extracts columns of genes from supplementary tables. Genes are given as human symbols even where the study used another organism, and not in the table's order.

Column: toae220.nxml-Table_2-Contrast; toae220.nxml-Table_3-Contrast; toae220.nxml-Table_4-Contrast; toae220.nxml-Table_5-Contrast
Genes (5): C2 C3 C4A C5 C6
